Paper: PMC2614524
Gene lists read by software from the paper's tables and supplementary files (Rummagene). Names were converted to human gene symbols, whatever the organism studied; row order is not kept.

Column: bcr2158.nxml--Unnamed_0; bcr2158.nxml--Genes
Caption: mRNA levels of FOS (P < 10-4), BCL2 (P < 10-4), SNCG (P = 0.00**8**)  Univariate and multivariate analysis of the six genes in relation to RFS among the 33 breast cancer samples from the independent cohort (Centre Léon Bérard, Lyon, France)ESR1FOSBCL2SNCGIGFBP4MET
Genes (6): ESR1 FOS IGFBP4 MET SNCG BCL2
